Paper: PMC8666427
Source: Rummagene, which extracts columns of genes from supplementary tables. Genes are given as human symbols even where the study used another organism, and not in the table's order.

Column: Table_2.xlsx-Sheet1-gene
Caption: genes were identified by previous references (6, 7), and these genes are displayed in **Supplementary Table S2**  Click here for additional data file
Genes (41): ADRB2, ADRB3, CHRM1, CHRM2, CHRM3, CHRM4, CHRNA1, CHRNA10, CHRNA2, CHRNA3, CHRNA4, CHRNA5, CHRNA6, CHRNA7, CHRNA9, CHRNB1, CHRNB2, CHRNB4, CHRND, CHRNE, CHRNG, GDNF, GFRA1, GFRA2, GFRA3, GRIN1, GRIN2A, GRIN2B, GRIN2C, GRIN2D, GRIN3A, GRIN3B, L1CAM, MAP2, NGFR, NTN1, NTRK1, NTRK2, NTRK3, SLIT2, TACR1

Column: fonc-11-788671.nxml--Gene
Caption: genes in the prognostic gene model and immune infiltration, shown in Figures 6A–G and **Table 1**  The association between seven prognostic NCCGs and immune infiltrationCHRNA5CHRNA6CHRNB4CHRNDGRIN3AL1CAMNTRK1
Genes (7): CHRNA5, CHRNA6, CHRNB4, CHRND, GRIN3A, L1CAM, NTRK1

Column: Table_5.xlsx-meta_sig_genes_metap-Name
Caption: tissues and found 665 differential genes, of which only NTRK1 was in NCCGs ( **Supplementary Table S5**)  Click here for additional data file
Genes (636): AACS, AADACL4, ABCG4, ACAD8, ACADSB, ACBD5, ACP6, ACRV1, ACVR1B, ADAM30, ADAMTSL4, ADIPOR1, AFAP1L2, AGRN, AHDC1, AIFM2, AIM2, AKR1A1, AKR1C2, AKR1C3, AKR1C4, ALDH4A1, ALKBH8, ALPL, AMIGO1, AMPD3, ANKRD13A, ANKRD16, ANO6, ANXA11, ANXA9, APLNR, APOA2, APOA4, ARHGAP19, ARHGAP20, ARHGEF11, ARHGEF16, ARHGEF19, ARID3B, ARID4B, ARID5B, ART5, ASCC1, ASTN1, ATAD3A, ATG101, ATN1, ATP1A1, ATP8B2, ATPAF1, AVPI1, B3GALNT2, B3GALT6, BAMBI, BARX2, BEST4, BIRC3, BLID, BNIP3, BOLA1, BROX, BSX, BTBD16, BUD13, CABP2, CACNA1S, CALML5, CAMSAP2, CAPN1, CAPN5, CARD16, CARD18, CASP1, CASP4, CATSPER1, CCDC91, CCND1, CCND2, CD163, CD248, CD4, CD46, CD5, CDC42, CDC42SE1, CEND1, CENPF, CEP85, CFAP251, CFHR2, CH25H, CHST1, CLCA2, CLEC1A, CLEC7A, CLIC4, CLMP, CNOT12, CNTN1, CNTN2, CNTN5, COL16A1, COMTD1, COX6A1, CRB1, CRTAC1, CSDE1, CTBP2, CTBS, CTNND1, CTSC, CTSK, CXCR5, CYP4B1, CYP4X1, DAGLA, DBT, DDAH1, DDB1, DDX25, DEAF1, DFFA, DGAT2, DHCR24, DHCR7, DHRS3, DIO1, DKK3, DLG2, DMAP1, DNA2, DNAJB12, DNAJC4, DOCK1, DRAM1, DRD5, DUSP23, DYDC1, DYRK2, E2F2, E2F8, ECHDC2, EDARADD, EDN2, EIF4G3, EIF5AL1, ELF5, EML3, ENAH, ENO1, ENTPD1, ENTREP3, EP400, EPHA10, EPHA8, EPHB2, EPS8L2, ERMAP, ERRFI1, ESPN, ESRRA, ETNK1, ETNK2, EXOC6, F5, FAAH, FABP5, FADS1, FAM167B, FAM20B, FAM25C, FAM89A, FAM90A1, FANCF, FANK1, FAR1, FBRSL1, FBXO2, FBXO6, FBXW4, FCGR2A, FCRLA, FDX1, FEZ1, FKBP4, FLG, FLG2, FMO1, FOLR3, FOXRED1, FRAT2, FRMD4A, FRRS1, FUOM, GALNT18, GAPDH, GBA1, GBP5, GBP6, GLRX3, GLUD1, GNG10, GOLGA7B, GOLPH3L, GOT1, GPATCH2, GPR137B, GPX7, GREM2, GRK5, GSTM3, GSTM4, HCN3, HCRTR1, HELB, HENMT1, HERC4, HEYL, HMGCS2, HNRNPU, HNRNPUL2, HOGA1, HOXC9, HPS1, HPS6, HRAS, HSD17B12, HSPA12A, HSPG2, HTR3A, HTRA1, HYI, ID3, IDE, IFI44, IFI44L, IFI6, IFIT1, IGSF9, IGSF9B, IL12RB2, IL24, IL2RA, INA, INCENP, INTS3, INTS5, IRF7, ISG15, ITFG2, JMJD4, KAT5, KCNJ1, KCNMA1, KCNMB4, KDF1, KIAA1217, KIF21B, KIF5B, KISS1, KLHL27, KLRG1, KMO, KPRP, KRTAP5-5, L1TD1, LAMC2, LAYN, LCE1A, LCE1B, LCE1C, LCE1D, LCE1F, LCE2A, LCE2B, LCE2C, LCE2D, LCE3A, LCE3C, LCE3D, LCE3E, LDHA, LGALS8, LHPP, LHX8, LIPK, LIPM, LIPN, LIX1L, LPAR5, LRP1, LRP5, LRRC20, LRRC32, LRRC38, LRRC56, LRRC8D, LRRN2, LUZP2, MACF1, MACROD1, MAP1LC3B2, MAP3K6, MAP4K2, MCAM, MCU, MECR, MED19, MEGF6, METTL25B, MFAP5, MFN2, MIB2, MICAL2, MINPP1, MKX, MLLT11, MMP1, MMP12, MMP3, MPP7, MR1, MRPL17, MRPL23, MRPS16, MS4A2, MS4A4A, MSMB, MST1, MTA2, MUCL1, MYBPHL, MYOM3, MYRFL, NAT10, NAV1, NAV3, NBL1, NBPF10, NBPF6, NBPF9, NDUFC2, NDUFV1, NEK7, NELL1, NFIA, NHSL3, NINJ2, NKX2-3, NME7, NNMT, NOX4, NRAS, NRBF2, NRIP3, NTRK1, NUCB2, NUCKS1, NUDT5, OAS2, OAT, ODF2L, OLFML2B, OLFML3, OLR1, OR10A2, OR10G9, OR10K1, OR10Q1, OR11L1, OR2T11, OR2T29, OR4F29, OR51D1, OR51F2, OR51G1, OR51M1, OR51Q1, OR52A5, OR52M1, OR52N5, OR5A2, OR5AN1, OR6K6, OR8I2, OR9I1, OR9Q2, OSBPL9, P2RY2, PACSIN3, PALD1, PAMR1, PANX1, PAOX, PARP11, PARS2, PATL1, PBX1, PCBD1, PCBP2, PCED1B, PDCD4, PDE4B, PDGFD, PDZK1IP1, PELI3, PEX5, PGBD5, PGD, PGLYRP4, PHC1, PHF13, PHGDH, PI4K2A, PIANP, PICALM, PIDD1, PIGM, PIK3AP1, PIK3C2G, PIK3CD, PLEKHA7, PLEKHB1, PLEKHG6, PLEKHN1, PLXNA2, PNLIPRP3, POGK, POLL, PPFIA4, PPFIBP1, PPIF, PPME1, PPOX, PPP1R14B, PPRC1, PRAMEF10, PRAMEF14, PRAMEF25, PRAMEF8, PRDX1, PRDX5, PROK1, PRPF19, PRRX1, PRSS23, PRTFDC1, PSEN2, PSRC1, PTGER3, PTGS2, PTPN7, PTPRF, PUS1, QSOX1, RAB13, RAB29, RAD54L, RAD9A, RASSF4, RASSF7, RAVER2, RBM14, RBMS2, RBMXL2, RCSD1, REEP3, REN, RGL1, RHNO1, RIC3, RIMS3, RIN1, RNF11, RNF207, ROR1, RORC, RPL18A, RPS27, RPS8, RPTN, RRAS2, RTKN2, RXRG, S100A1, S100A12, S100A7, S100A7A, SAA1, SAC3D1, SCGB1A1, SCGB2A1, SCNN1D, SCUBE2, SEC61A2, SELE, SELENBP1, SEPHS1, SERBP1, SERTAD4, SESN2, SESN3, SF1, SF3A3, SFT2D2, SGIP1, SH2D5, SIK2, SIRAL1, SLAMF7, SLC15A3, SLC16A9, SLC19A2, SLC22A24, SLC25A24, SLC26A9, SLC29A2, SLC29A3, SLC30A1, SLC35C1, SLC41A1, SLC48A1, SLCO1B1, SORCS3, SOX13, SOX6, SPATA21, SPEN, SPRR1B, SPRR2B, SPRR2D, SPRR2E, SPRR2G, SPRR4, SPSB1, SPSB2, SSRP1, SSX2IP, STAM, STRADB, STRIP1, SUPV3L1, SVIL, SWAP70, SYT11, SYT15, SYT8, SYTL1, TACC2, TAF6L, TAMALIN, TARDBP, TBC1D12, TCEA3, TCERG1L, TCN1, TGFBR3, THEM5, THEMIS2, THNSL1, THY1, TMCO4, TMED5, TMEM106C, TMEM109, TMEM117, TMEM132B, TMEM134, TMEM223, TMEM236, TMEM25, TMEM52, TMEM53, TMEM86A, TMPRSS4, TMT1B, TMTC2, TNFRSF9, TNFSF4, TNNT3, TOMM20, TOR1AIP2, TP53BP2, TRAF3IP3, TRIM22, TROAP, TRPC6, TSKU, TSPAN11, TSPAN14, TSPAN4, TSSC4, TTF2, TUB, TYSND1, TYW3, UBASH3B, UBR4, UBTD1, UBTFL1, UNC5B, UNG, URB2, USP2, USP21, USP47, VAMP4, VPS26B, VPS51, VWCE, WDFY4, WDR74, WLS, WNT3A, WNT4, WNT5B, WNT9A, ZBTB8A, ZC3H12C, ZCCHC17, ZDHHC24, ZMYND11, ZNF124, ZNF239, ZNF248, ZNF26, ZNF362, ZNF438, ZNF485, ZNF488, ZNF687, ZNHIT2, ZSWIM5, ZSWIM8, ZWINT
